Paper: PMC8477535 (part 7 of 25)
Gene lists read by software from the paper's tables and supplementary files (Rummagene). Names were converted to human gene symbols, whatever the organism studied; row order is not kept.

Column: 12943_2021_1419_MOESM10_ESM.xlsx-C10_FB-2-Unnamed_0; 12943_2021_1419_MOESM10_ESM.xlsx-C10_FB-2-Gene
Caption: 6 A, Table 1. T-cell subsets contained generally comparable cell counts in early-stage MF (**9**)  Additional file 10: Table S9
Genes (429): ABI3BP, ACSL4, ACTG1, ADAMTS1, ADAMTS4, AHNAK, AKR1A1, ALDH2, ALDOA, ANGPTL1, ANGPTL4, ANP32A, ANXA1, ANXA2, ANXA4, ANXA5, ANXA7, AP2M1, APCDD1, APOD, APOE, AQP1, AQP3, ARL6IP5, ATF3, ATP5F1B, ATP5F1D, ATP5ME, BATF3, BLVRA, BST2, BTG2, C11orf96, C1S, C3, CADM3, CALR, CAPG, CCL13, CCL2, CCL26, CCL5, CCL8, CCN1, CCNI, CD24, CD59, CD68, CD82, CD9, CD99, CDH13, CDKN1A, CEBPB, CEBPD, CFB, CFD, CFH, CHCHD10, CHI3L2, CILP, CKAP4, CLIC1, CLIC2, CLIP3, CLTB, CLU, CNBP, COL12A1, COL15A1, COL1A1, COL1A2, COL27A1, COL3A1, COL4A1, COL4A2, COL5A2, COL6A2, COL6A5, COL7A1, COMMD6, COMP, COMT, CORO1B, CPXM1, CRABP2, CRELD2, CRIP2, CRISPLD2, CRTAP, CSRNP1, CST3, CTSC, CTSH, CTSK, CTSL, CTSS, CXCL10, CXCL12, CXCL9, CYB5A, CYB5R3, CYBA, CYC1, DBI, DCTN2, DDOST, DDX21, DEPP1, DGCR6L, DIO2, DMKN, DNAJB1, DNAJC7, DSP, DSTN, DUSP1, EEF1A1, EEF1G, EGLN3, EGR1, EIF3D, EIF3G, EIF3H, EIF3L, ELOC, EML4, EPHX2, ETS2, FABP5, FADS2, FAM107A, FAM114A1, FAM174C, FAM20C, FBLN5, FDCSP, FDFT1, FDPS, FGL2, FHL1, FKBP5, FKBP8, FOS, FOSB, FOSL2, FTH1, FYB1, G0S2, GABARAP, GAS6, GASK1B, GEM, GET3, GJA1, GLS, GNB2, GNLY, GOLM1, GPM6B, GPX4, GREM1, GYPC, H1-0, H1-4, H3-3B, H4C3, HAS2, HIF1A, HLA-B, HLA-DRB1, HMGN1, HNRNPDL, HOXC9, HPGD, HSD11B1, HSP90AA1, HSPA1A, HSPA1B, HSPH1, ICAM1, IDO1, IFI27, IFI27L2, IFI35, IFI6, IFITM2, IGBP1, IGFBP4, IGFBP5, IGFBP6, IGFBP7, IL13RA2, IL1R1, IL24, IL33R, IL3RA, IL6, IL6ST, ILK, INHBA, IRF1, ISCU, ISG15, ISLR, ITM2B, ITPRIPL2, JAK1, JUNB, JUND, KDELR1, KDELR2, KIAA0930, KLF10, KLF4, KRT1, KRT10, KRT14, KRT16, KRT17, KRT2, KRT5, KRT6A, KRTDAP, KTN1, KXD1, LGALS3, LGALS7, LGALS7B, LGALS9, LMNA, LMO4, LTB, LUM, LY6D, LY6E, MAP1LC3A, MEDAG, MFAP2, MFAP4, MFAP5, MGST1, MIF, MOXD1, MRGPRF, MRPS6, MT-ATP6, MT-ATP8, MT-ND1, MT-ND3, MT-ND4L, MT1A, MT1E, MT1F, MT1G, MT2A, MTCH1, MTHFD2, MX1, MX2, MYADM, MYL9, MYO10, MYO1B, NAA38, NAMPT, NDUFA3, NDUFAF8, NDUFB1, NENF, NFIC, NFKBIA, NFKBIZ, NME1, NOP53, NR4A1, NR4A2, NRP1, NRP2, NUB1, OAS1, OLFM2, OPTN, OS9, OSBPL8, PABPC1, PAG1, PCBP1, PCOLCE2, PDGFRL, PDLIM4, PERP, PFKFB3, PGRMC1, PHLDA1, PHLDA2, PIM1, PIM3, PKM, PLAC9, PLAGL1, PLAU, PLAUR, PLPP1, PLTP, POSTN, PPDPF, PPP1R11, PPP1R7, PRELID1, PRELP, PSAP, PSMB1, PSMD4, PSME1, PSMF1, PTGDS, PTGES, PTMS, PTN, PTPRE, RAB13, RABGAP1, RAC1, RAC2, RAMP3, RARRES2, RBM17, RBP5, RCAN1, REEP3, RELB, RHOA, RHOB, RND3, RPL10A, RPL21, RPL22L1, RPL3, RPL37, RPL37A, RPL38, RPL4, RPL41, RPS10, RPS18, RPS21, RPS26, RPS27, RPS27L, RPS29, RPS4X, RPS4Y1, RPS6, RPS9, RTL8A, RTL8C, RUNX1, S100A14, S100A2, S100A7, S100A8, S100A9, S1PR3, SARAF, SAT1, SCAMP2, SCARA5, SEC61B, SEC61G, SERPINB4, SERPINE2, SERPING1, SF3B4, SFN, SH3BGRL, SHISA5, SLC16A7, SLC1A3, SLC2A3, SLC38A2, SLC39A1, SLFN5, SOCS3, SOD1, SPARCL1, SPIB, SQSTM1, SRM, SRSF4, STEAP4, TAGLN2, TGFB1I1, THBS1, THRAP3, TIMP1, TMBIM1, TMEM119, TMEM150C, TMEM163, TMEM176A, TMEM176B, TMEM219, TMEM35B, TMSB4X, TNC, TNFAIP6, TNFRSF21, TPGS2, TPM1, TSC22D3, TUBA1A, TUBA1B, TUBB, TWF2, TWIST2, UBD, UBE2L6, UBL7, UQCRC1, VAT1, VCAM1, VCAN, VIM, WBP2, WTAP, XRCC6, YBX3, ZYX

Column: 12943_2021_1419_MOESM10_ESM.xlsx-C11_TC-4-Unnamed_0; 12943_2021_1419_MOESM10_ESM.xlsx-C11_TC-4-Gene
Caption: 6 A, Table 1. T-cell subsets contained generally comparable cell counts in early-stage MF (**9**)  Additional file 10: Table S9
Genes (994): A2M, ABHD2, ABHD5, ABI3BP, ABLIM1, ACADVL, ACAP2, ACKR1, ACTB, ACTG1, ACTN1, ACTN4, ADAM15, ADAMTS1, ADGRG1, ADIRF, AEBP1, AHCYL1, AHI1, AHNAK, AHNAK2, AIP, AK1, AK3, AK4, AKR1C1, AKR1C3, ALDH2, ALKBH7, ALOX5AP, ANXA1, ANXA2, ANXA5, ANXA6, AOPEP, AP1M1, APLP2, APOD, APOE, APP, APPL1, APRT, AQP1, AQP3, AQP5, ARHGAP15, ARHGAP29, ARHGAP4, ARHGAP5, ARHGDIB, ARHGEF12, ARL3, ARL4D, ARL5A, ARPC1B, ARRDC3, ASAP1, ASPH, ASS1, ATF3, ATF4, ATF5, ATL3, ATP1A1, ATP1B1, ATP1B3, ATP2A2, ATP2B4, ATP5F1D, ATP5MK, AUTS2, AZGP1, B4GALT1, BAG1, BAG3, BAIAP2, BAIAP3, BCAM, BCAP29, BCL3, BEX3, BGN, BHLHE40, BLVRB, BMPR2, BOLA3, BORCS7, BTG2, BTG3, BUD23, C15orf61, C19orf33, C1R, C1S, C1orf21, C3, C5orf24, CA2, CALD1, CALML3, CALML5, CAMTA1, CANX, CAPG, CAPN2, CAPNS2, CAPZB, CARD19, CAST, CAV1, CAV2, CAVIN1, CAVIN3, CBR1, CCDC6, CCDC80, CCDC85B, CCL14, CCL19, CCL2, CCL27, CCL4, CCL5, CCN1, CCN2, CCND1, CCND3, CCR7, CD109, CD151, CD247, CD27, CD302, CD34, CD37, CD3D, CD3E, CD3G, CD44, CD48, CD52, CD55, CD59, CD63, CD74, CD79A, CD81, CD84, CD9, CDC42EP1, CDC42EP3, CDC42EP4, CDH1, CDH11, CDKN1A, CEBPB, CEBPD, CEBPG, CELF2, CFD, CFH, CHCHD10, CHMP3, CIMAP1B, CIRBP, CISD1, CKAP4, CKB, CLCA2, CLDN1, CLDN4, CLEC2B, CLEC3B, CLIC4, CLIP1, CLTA, CLTB, CLU, CMPK1, CNBP, CNN2, CNN3, COL12A1, COL15A1, COL1A1, COL1A2, COL3A1, COL4A2, COL5A2, COL6A1, COL6A2, COL6A3, COMTD1, CORO1A, CORO1B, COX5A, COX6A1, COX7A1, CPE, CPNE2, CRABP2, CREM, CRIM1, CRIP2, CRISPLD2, CRTAP, CRYAB, CSK, CSRNP1, CSRP1, CSRP2, CST3, CSTA, CSTB, CTHRC1, CTNNA1, CTNNB1, CTNND1, CTSK, CTSL, CTSW, CTTN, CUEDC2, CXADR, CXCL12, CXCL14, CXCL2, CXCR4, CYB5A, CYBA, CYBRD1, CYC1, CYP1B1, CYSTM1, CYTIP, DAB2, DAPL1, DBI, DCD, DCN, DCXR, DDAH2, DDOST, DDR1, DDT, DDX21, DEFB1, DEK, DGKA, DMKN, DNAJA1, DNAJB1, DNAJB4, DNAJC1, DNAJC15, DNPH1, DOK2, DSC2, DSC3, DSG1, DSP, DST, DSTN, DUSP1, DUSP2, DUSP23, DYNLL1, DYNLT1, EDN1, EEF1A1, EEF1G, EEF2, EFCAB14, EFEMP1, EFNA1, EGFR, EGLN3, EGR1, EHF, EI24, EIF1, EIF3A, EIF3E, EIF3H, EIF4A3, ELL2, ELN, EMP1, EMP2, EMP3, ENG, ENY2, EPAS1, EPB41, EPHX1, EPHX2, ESD, ETF1, ETS2, ETV6, EVI2B, EVL, FAAP20, FABP5, FAM107B, FAM114A1, FAM162A, FAM177A1, FAU, FBLN1, FBLN2, FBN1, FCGRT, FCMR, FEZ2, FGF7, FGL2, FILIP1L, FKBP11, FKBP1A, FKBP2, FN1, FNBP1L, FNDC3B, FOS, FOSB, FOSL2, FRMD4B, FRMD6, FSCN1, FSTL1, FTH1, FUS, FXYD1, FXYD3, FXYD5, FYB1, GABARAPL1, GADD45A, GADD45B, GADD45GIP1, GALNT1, GAS6, GATA3, GBP1, GEM, GIMAP1, GIMAP4, GIMAP7, GINM1, GIT2, GJA1, GJB2, GLS, GLUD1, GLUL, GMFG, GNAS, GNB1, GNB2, GNG11, GNG12, GNG13, GNG4, GNG5, GNLY, GOLGA4, GOLGB1, GOLIM4, GPNMB, GPR183, GPSM3, GPX4, GRINA, GRN, GSN, GSTA4, GSTK1, GSTM3, GSTP1, GTSF1, GUK1, GYPC, GZMB, GZMM, H1-4, H2AJ, HCFC1R1, HCLS1, HDLBP, HEBP2, HES1, HEXB, HIF1A, HIGD1A, HIPK3, HLA-A, HLA-B, HLA-C, HLA-DPA1, HLA-DPB1, HLA-DQA1, HLA-DRA, HLA-DRB1, HLA-F, HNRNPA1, HNRNPH1, HOPX, HSBP1, HSP90B1, HSPA1A, HSPA1B, HSPA5, HSPG2, HSPH1, HTRA1, ICAM1, ICAM3, ID1, IER2, IER3, IFI27, IFITM1, IFITM2, IFITM3, IFNGR2, IGFBP4, IGFBP5, IGFBP7, IGFL2, IKZF2, IL16, IL1R1, IL27RA, IL2RG, IL32, IL6ST, IL7R, INTS6, IRF1, IRF6, ISG15, ITGA6, ITGAV, ITGB1, ITGB2, ITGB4, ITM2B, ITPR1, ITPR2, ITPRID2, JAG1, JAK1, JUN, JUNB, JUND, JUP, KCNMA1, KCTD1, KCTD12, KDELR2, KDM5B, KDM6B, KDSR, KIR2DL1, KIR2DL3, KIR3DL1, KIR3DL2, KLF10, KLF3, KLF4, KLF5, KLF6, KLF9, KLHL42, KRT1, KRT10, KRT14, KRT15, KRT16, KRT17, KRT18, KRT19, KRT2, KRT5, KRT6A, KRT6B, KRT6C, KRT8, KRTDAP, KTN1, LAMA4, LAMB2, LAMP1, LAPTM4A, LAPTM5, LARP4, LAT, LBH, LCK, LCP2, LDAF1, LDHA, LDHB, LDLR, LEF1, LEPROT, LEPROTL1, LGALS1, LGALS3, LGALS7, LGALS7B, LGMN, LIMA1, LIMD2, LIMS2, LMCD1, LMNA, LMO4, LPAR6, LPP, LRP1, LRRFIP1, LRRN3, LSP1, LTB, LTBR, LUM, LY6D, LY6E, LYPD3, LYZ, MAF, MAFB, MAFF, MAL, MAP1B, MAP1LC3B, MAP3K13, MAP3K8, MARCKS, MARCKSL1, MAT2B, MBD2, MCFD2, MCL1, MCUR1, MDH2, MDK, MED13L, MFAP4, MFAP5, MGP, MGST1, MGST2, MGST3, MICOS10, MIDN, MIF, MIMS2, MMP2, MPC2, MPST, MPZL1, MPZL2, MT-ND2, MT-ND4L, MT-ND6, MT1A, MT1M, MT1X, MT2A, MTCH1, MTUS1, MYADM, MYC, MYL12B, MYL6, MYL9, MYO1C, MYOF, MZT2B, NAMPT, NBAS, NCKAP1, NCOA7, NCOR2, NDRG1, NDRG2, NDUFA3, NDUFAF8, NDUFC1, NDUFS5, NECTIN2, NEDD8, NELL2, NENF, NET1, NFE2L2, NFIA, NFIB, NFIC, NFIX, NFKBIA, NFKBIZ, NHERF1, NINJ2, NKG7, NME2, NME4, NMRK1, NNMT, NOTCH2, NPC2, NPDC1, NPM1, NR4A1, NR4A2, NSMCE1, NTRK2, NUCKS1, NUPR1, OAT, OGFRL1, OSBPL1A, P4HB, PABPC1, PABPN1, PALLD, PALMD, PAM, PASK, PCBD1, PCBP1, PCBP2, PCOLCE, PCYOX1, PDCD4, PDCD5, PDE4B, PDIA3, PDLIM1, PDLIM4, PDLIM5, PDZK1IP1, PECAM1, PERP, PFKFB3, PGRMC1, PHGDH, PHLDA1, PHLDA2, PIK3IP1, PIM2, PIM3, PKM, PKP1, PLA2G2A, PLAC9, PLAUR, PLEKHA1, PLP2, PLPP1, PLPP2, PLPP3, PLS3, PLSCR1, PLVAP, PLXDC2, PMAIP1, PMP22, POLR2C, POLR2E, POLR2L, POMP, PPA1, PPDPF, PPFIBP1, PPIA, PPIC, PPM1G, PPP1CA, PPP1CB, PPP1R14B, PPP1R15A, PPP1R1B, PPP1R2, PPP3CA, PRDX3, PRELID1, PRG4, PRKAR1A, PRKAR2A, PRMT1, PRNP, PRRG4, PRRX1, PRSS23, PRXL2A, PSAP, PSMB10, PTHLH, PTMS, PTP4A1, PTPN6, PTPN7, PTPRC, PTPRCAP, PTPRF, PTPRN2, PTS, PTTG1IP, PYGB, PYURF, QKI, RAB10, RAB11A, RAB13, RAB1A, RAB25, RABAC1, RAC1, RAC2, RACK1, RALBP1, RALY, RAMP2, RARRES2, RASA4, RASD1, RBM17, RBMS1, RBPJ, RCN1, RCN2, RCSD1, RDX, REEP5, REV3L, REXO2, RGCC, RGS16, RHOB, RIOK3, RNASE1, RNASET2, RND3, RNF11, RNF7, RNPS1, RPL10A, RPL13, RPL13A, RPL15, RPL23A, RPL30, RPL37, RPL37A, RPL38, RPL4, RPL7, RPLP0, RPLP1, RPS13, RPS15A, RPS16, RPS18, RPS2, RPS20, RPS21, RPS25, RPS26, RPS27, RPS27A, RPS27L, RPS29, RPS4X, RPS4Y1, RPS6, RRBP1, RTKN2, RTL8A, RTL8C, RTN3, RTN4, RUNX1, RWDD1, S100A10, S100A11, S100A13, S100A14, S100A16, S100A2, S100A6, S100A7, S100A8, S100A9, SARAF, SAT1, SAV1, SCARB2, SCGB2A2, SCML4, SCOC, SCPEP1, SDC1, SDC4, SEC11A, SEC11C, SEC61B, SELE, SELENOM, SELENOP, SELENOW, SELL, SEMA3C, SEPTIN1, SEPTIN10, SEPTIN6, SEPTIN9, SERF2, SERPINB4, SERPINB5, SERPINF1, SERPING1, SERPINH1, SERTAD1, SFN, SFRP1, SFRP2, SGK1, SH3BGRL, SH3YL1, SHMT2, SIRPG, SIT1, SKAP1, SLC12A2, SLC25A6, SLC26A2, SLC2A1, SLC38A2, SLC44A1, SLC75A1, SLFN5, SLIT3, SLK, SNX20, SNX3, SNX9, SOCS3, SOD1, SOD2, SOD3, SOSTDC1, SOX4, SOX9, SPARC, SPARCL1, SPATS2L, SPEN, SPINT1, SPINT2, SPNS1, SPOCK2, SPPL2A, SPRY1, SPTBN1, SPTSSA, SRD5A1, SRGN, SRPX, SRRM2, SRRT, SRSF6, SRSF9, SSB, SSPN, STARD3NL, STAT3, STEAP4, STOM, STUB1, SURF1, SUSD4, SVIL, SYNE2, TACSTD2, TAGLN, TBC1D10C, TCEAL9, TCF4, TCF7, TCF7L2, TERF2IP, TFAP2A, TGFBR2, TGFBR3, THBD, THBS1, THBS2, THY1, TIAM1, TIMP1, TIMP2, TIMP3, TINCR, TIPARP, TJP1, TM4SF1, TM9SF3, TMBIM1, TMED4, TMEM141, TMEM165, TMEM176A, TMEM243, TMEM45A, TMEM98, TMOD3, TMSB4X, TMX4, TNC, TNFAIP2, TNFAIP3, TNFAIP6, TNFAIP8, TNFRSF12A, TNFRSF1A, TNFRSF25, TNFRSF4, TNFSF10, TNFSF8, TNXB, TOX, TP63, TPD52L1, TPM1, TPM4, TPR, TPT1, TRAF3IP3, TRAT1, TRIB2, TRIM29, TRIOBP, TRIP10, TRPS1, TSC22D1, TSC22D3, TSPAN3, TSPO, TUBB2A, TUBB4B, TUBB6, TWF1, TXN, TXNDC17, TXNL4A, TYMP, TYROBP, UAP1, UBB, UBE2E3, UBE2I, UCP2, UGCG, UQCRC2, UQCRQ, USP22, VAV3, VCAN, VCL, VIM, WAS, WTAP, WWTR1, XBP1, YAP1, YBX3, YES1, YWHAE, YWHAG, YWHAH, ZAP70, ZC3H12A, ZEB2, ZFAND5, ZFP36, ZFP36L1, ZFP36L2, ZFYVE21, ZMIZ1, ZYX

Column: 12943_2021_1419_MOESM10_ESM.xlsx-C12_FB-3-Unnamed_0; 12943_2021_1419_MOESM10_ESM.xlsx-C12_FB-3-Gene
Caption: 6 A, Table 1. T-cell subsets contained generally comparable cell counts in early-stage MF (**9**)  Additional file 10: Table S9
Genes (459): ABI3BP, ACKR4, ACTB, ACTG1, ADAMTS4, ADM, AGTRAP, AHNAK2, AKR1C3, ALDOA, ANGPTL1, ANXA1, ANXA2, ANXA4, ANXA5, ANXA7, AP2M1, AQP1, AQP3, ARF1, ARL5B, ARL6IP1, ARL6IP5, ATF3, ATP5F1D, ATP5F1E, B2M, BAD, BAG1, BAG2, BAG3, BCAP31, BCL3, BGN, BRD2, BST2, BTG1, BTG2, C11orf96, C12orf57, C1QTNF2, C1QTNF3, C1R, C1S, C7, CADM3, CALM2, CALR, CALU, CAPG, CAPZB, CAV1, CAVIN3, CCL19, CCL2, CCN1, CCND1, CCNL1, CD151, CD248, CD34, CD36, CD55, CD63, CD68, CD70, CD82, CD9, CD99, CDH13, CDKN1A, CDKN1C, CEBPB, CEBPD, CES1, CFB, CFD, CFH, CHCHD10, CHD1, CILP, CKS2, CLEC3B, CLIC1, CLU, CNBP, CNN3, COL12A1, COL14A1, COL3A1, COL4A1, COMP, COMT, COTL1, CPXM1, CRABP2, CRIP1, CRIP2, CRLF1, CRTAP, CSNK2B, CSRNP1, CTHRC1, CTSA, CTSB, CTSH, CTSK, CTSL, CTSS, CXCL12, CXCL2, CXCL9, CYB5R3, CYBA, CYP1B1, CZIB, DBI, DBN1, DCN, DCTN2, DDAH2, DDOST, DDT, DDX3X, DKK1, DKK3, DMKN, DNAJA1, DNAJB1, DPT, DPYSL3, DSP, DYNLRB1, ECM1, EGR1, EIF1, EIF2AK2, ELN, EMP3, ENO1, EPSTI1, FABP5, FAM114A1, FAU, FBLN2, FBN1, FGL2, FHL1, FILIP1L, FKBP10, FMOD, FOSB, FOSL2, FXYD5, FZD4, GALNT15, GALNT16, GAPDH, GAS6, GEM, GNB2, GPC3, GRINA, GRN, GSN, GYPC, H2AZ1, H3-3B, H4C3, HAPSTR1, HCFC1R1, HES1, HLA-A, HLA-B, HLA-C, HLA-F, HM13, HOXC10, HSD3B7, HSP90AA1, HSPA1A, HSPA1B, HSPE1, HSPH1, ICAM1, IER2, IER3, IER5, IFI27, IFI27L2, IFI35, IFI44L, IFI6, IFIT1, IFIT3, IFITM1, IFITM3, IFNGR2, IFRD1, IGFBP4, IGFBP6, IL6, IRF1, ISCU, ISG15, ISLR, ITGB5, ITGBL1, ITM2A, ITM2B, JAK1, JUN, JUNB, JUND, KDELR1, KDM6B, KLF4, KRT1, KRT10, KRT14, KRT16, KRT5, KRT6A, KRTDAP, LAP3, LGALS1, LGALS3, LGALS7, LGALS7B, LMAN2, LMCD1, LMNA, LTBP1, LY6D, LY6E, MAFF, MANBAL, MAP1A, MAP3K8, MCL1, MEST, MFAP4, MFAP5, MFGE8, MGST3, MIDN, MMP2, MOXD1, MPZL1, MRGPRF, MRPS18B, MRPS6, MT-ATP6, MT-ND3, MT-ND4, MT-ND4L, MT-ND6, MT1A, MT1E, MT1X, MTCH1, MTHFD2, MVP, MX1, MX2, MYC, MYDGF, MYL6, MYL9, MYOC, NABP1, NAMPT, NAPA, NDUFAF8, NDUFB1, NENF, NFE2L2, NFIC, NFIL3, NFKBIA, NFKBIZ, NGRN, NR4A1, NR4A2, NRIP1, NT5E, NTRK2, OAS1, OLFML1, OLFML3, OPTN, P4HB, PAMR1, PARK7, PCOLCE2, PDGFRL, PDIA6, PDPN, PEBP1, PGAM1, PGRMC1, PHPT1, PI16, PIGT, PIM1, PIM3, PKM, PLAAT4, PLAU, PLD3, PLIN3, PLP2, PLPP1, PLPP3, PLSCR1, PMP22, PNRC1, POLR2E, POLR2L, PPDPF, PPIC, PPP1R10, PPP1R15A, PPP1R15B, PRELID1, PRELP, PRG4, PROCR, PRSS23, PSAP, PSMB10, PSMC5, PSMD4, PSME1, PSME2, PTGER3, PTGES, PTGIS, PTGS2, PTMS, QPCT, RAB13, RAB1B, RAB34, RABAC1, RAC1, RASD1, RBM17, RBP5, RCN3, REL, REXO2, RHOA, RHOB, RND3, RNF181, RNH1, RPL11, RPL17, RPL23, RPL26, RPL41, RPLP1, RPLP2, RPN2, RPS10, RPS15A, RPS17, RPS26, RPS27A, RPS27L, RPS29, RPS5, RSRP1, RTL8C, S100A14, S100A2, S100A6, S100A7, S100A8, S100A9, SARAF, SCARA5, SEC13, SELENOM, SELENOS, SEMA3C, SERF2, SERPINF1, SERPING1, SERTAD1, SF3B4, SFN, SFRP4, SGCA, SH3BGRL3, SHISA5, SLC2A3, SLC5A3, SLFN5, SLIT3, SLPI, SNX17, SNX7, SOCS3, SOD2, SOD3, SPARC, SPOCK1, SPON2, SPSB1, STAT1, SVEP1, TAGLN2, TBCB, TGFB1I1, THBS3, THY1, TIMP1, TIPARP, TMBIM1, TMED9, TMEM147, TMEM179B, TMSB4X, TNFAIP2, TNFAIP3, TNFAIP6, TNFSF10, TNFSF13B, TPM4, TRIB1, TSC22D3, TUBA1A, TUBA1B, TUBA1C, TUBB, TUBB6, TWF2, TYMP, U2AF1, UBD, UBE2L6, UGP2, URM1, VASN, VCAM1, VIM, WIPI1, WTAP, XAF1, XG, XRCC6, YBX3, YIPF3, YWHAQ, ZC3H12A, ZFAND5, ZFP36

Column: 12943_2021_1419_MOESM10_ESM.xlsx-C13_Treg-Unnamed_0; 12943_2021_1419_MOESM10_ESM.xlsx-C13_Treg-Gene
Caption: 6 A, Table 1. T-cell subsets contained generally comparable cell counts in early-stage MF (**9**)  Additional file 10: Table S9
Genes (360): ABHD14B, ACAP2, ACTG1, ACTN4, ADSL, AHNAK, AHR, AKR1B1, ALOX5AP, ANP32B, ANXA11, AP1M1, APEX1, APP, ARF6, ARHGDIB, ARID5B, ARPC1B, ATF5, ATP1B3, ATP5F1B, ATP5F1D, B2M, BAIAP3, BATF, BIN2, BTF3, BTG3, CAPZB, CARD16, CAST, CCDC85B, CCND2, CCND3, CCR7, CD247, CD37, CD3E, CD52, CD7, CD79A, CLEC2D, CNBP, CORO1A, COTL1, COX5A, CRIP1, CST3, CXCL14, CXCR4, CXCR6, CYLD, CYTIP, DAZAP2, DDOST, DECR1, DEK, DENND2D, DGKA, DMKN, DNAJA1, DOK2, DSP, DSTN, DUSP1, DUSP2, DUSP4, EEF1A1, EEF1B2, EEF1G, EEF2, EIF3D, EIF3E, EIF3F, EIF3G, EIF3H, EIF3I, EIF3L, EIF4H, ENTPD1, EPB41, EPHX2, EVI2B, EVL, EWSR1, FABP5, FCMR, FKBP11, FKBP5, FOS, FOXP3, FUS, FXYD5, FYB1, GADD45GIP1, GIMAP1, GIMAP4, GIMAP7, GLRX, GLUD1, GMFG, GNB2, GNG13, GNLY, GPSM3, GPX4, GRB2, GSTK1, GSTP1, GTF2B, GTSF1, GUK1, GYPC, H1-3, H1-4, H2AZ2, HCLS1, HERPUD1, HIVEP1, HLA-A, HLA-B, HLA-C, HLA-DRA, HLA-DRB1, HNRNPA1, HNRNPK, HSPA8, HTATIP2, ICAM2, ICAM3, IFI27, IFITM1, IFITM3, IGFL2, IKZF1, IKZF3, IL10RB, IL16, IL2RA, IL2RB, IL32, ITGB1, ITM2B, ITPR1, JAK1, JAML, JUND, KIR2DL3, KRT1, KRT10, KRT14, KRT16, KRT17, KRT5, KRT6A, KRT7, KRTDAP, KTN1, LAIR2, LAMP1, LAPTM5, LAYN, LDHB, LDLRAD4, LEF1, LGALS1, LGALS3, LGALS7, LGALS7B, LGALS9, LIMA1, LIMD2, LIMS1, LITAF, LMNA, LRRFIP1, LRRFIP2, LTB, LY6D, LY6E, MAL, MAN1A2, MAP1LC3B, MAT2B, MDH2, MEAF6, MGST3, MT-ATP6, MT-ND2, MYL6, MZT2B, NACA, NAMPT, NDE1, NDFIP1, NDUFB9, NECAP2, NFKBIA, NIBAN1, NICOL1, NOP53, NPM1, P4HB, PABPC1, PASK, PCBP1, PCSK1N, PDIA3, PEBP1, PERP, PFN1, PHLDA1, PHTF2, PIM2, PIM3, PLAAT4, PLEK, POLR2C, POLR2E, PPDPF, PPM1G, PPP1CA, PPP1R2, PRELID1, PRMT1, PSIP1, PSMB10, PTTG1, RAC1, RAC2, RACK1, RASGRP1, RBL2, RBM17, RBMX, RBPJ, RBX1, RCSD1, REL, RGCC, RNF19A, RNPS1, RPL10A, RPL13, RPL13A, RPL14, RPL15, RPL18A, RPL19, RPL21, RPL22, RPL23A, RPL27A, RPL29, RPL3, RPL30, RPL31, RPL35A, RPL37, RPL37A, RPL38, RPL39, RPL4, RPL41, RPL5, RPL6, RPL7, RPL7A, RPL8, RPLP2, RPN2, RPS14, RPS15A, RPS16, RPS18, RPS20, RPS21, RPS23, RPS24, RPS25, RPS26, RPS27, RPS28, RPS29, RPS3, RPS3A, RPS4X, RPS4Y1, RPS6, RPS7, RPS8, RPSA, RSL1D1, S100A10, S100A11, S100A2, S100A4, S100A6, S100A7, S100A8, S100A9, SAMSN1, SARAF, SCML4, SDF2L1, SELL, SELPLG, SEPTIN1, SEPTIN11, SEPTIN6, SESN3, SFN, SGMS1, SHMT2, SIRPG, SLC25A5, SLC25A6, SLC2A3, SMCHD1, SNX20, SOD1, SON, SPNS1, SRGN, SRRT, STK17B, STOML2, SYPL1, SYTL3, TCF7, TERF2IP, TMBIM6, TMEM160, TMEM243, TNFAIP8, TNFRSF18, TNFRSF1B, TNFRSF4, TNFRSF9, TOMM7, TPM4, TPR, TPT1, TRAF3IP3, TRAT1, TSC22D3, TTN, TUFM, TXN, TXNIP, TYMP, UBE2I, UBE2V2, UCP2, UQCRC2, WAS, YWHAH, ZC2HC1A, ZFP36L1, ZYX

Column: 12943_2021_1419_MOESM10_ESM.xlsx-C14_MPh-Unnamed_0; 12943_2021_1419_MOESM10_ESM.xlsx-C14_MPh-Gene
Caption: 6 A, Table 1. T-cell subsets contained generally comparable cell counts in early-stage MF (**9**)  Additional file 10: Table S9
Genes (360): A1BG, ABCA6, ADAMDEC1, ADAP2, AHNAK, AIF1, AKR1A1, ANXA2, ANXA4, AP2A2, AP2M1, AQP3, ARHGDIB, ARL5B, ARPC1B, ARRB2, ATF3, ATOX1, ATP1B3, ATP5F1D, ATP5ME, ATP5MF, ATP5PD, BCL2A1, BHLHE40, BLVRA, BST2, BTG1, BTG2, C12orf57, C1QA, C1QC, C1orf162, CALM3, CALML5, CAPN2, CAPZB, CCL13, CCL14, CCL17, CCL2, CCL3, CCL3L1, CCL4, CCL4L2, CCL5, CCL8, CD37, CD4, CD47, CD68, CD83, CD84, CD93, CD99, CDKN1A, CFP, CIAO2A, CLEC10A, CLEC4G, CLIC1, CMKLR1, CNBP, CNPY3, COMT, CORO1B, COXFA4L3, CREM, CRIP1, CSK, CST7, CTSL, CXCL1, CXCL10, CXCL11, CXCL14, CXCL2, CXCL3, CXCL8, CXCL9, DDAH2, DDX3Y, DHRS9, DIPK2A, DMAC1, DMKN, DNAJB1, DNM1, DNPH1, DOCK2, DOK2, DRAP1, DSC3, DSE, DSP, DUSP1, DUSP2, DUSP5, EGR1, EHD4, EIF1, EIF2AK2, EIF4E, EML4, ENO1, EPB41L2, EPSTI1, ETS2, FABP5, FAU, FCER1A, FCGR2A, FCGRT, FKBP5, FKBP8, FOS, FOSB, FOSL2, FTL, FYB1, G0S2, GADD45B, GADD45G, GAS7, GBP5, GEM, GFRA2, GIMAP4, GIMAP7, GK, GLS, GMFG, GNAI2, GNLY, GPR183, GPX4, GRN, GSDMD, GYPC, HBEGF, HCLS1, HLA-DQA1, HLA-DQA2, HLA-DQB1, HLA-DQB2, HLA-DRB5, HPS1, HSP90AA1, HSP90AB1, HSPA1A, HSPA1B, HSPA5, HSPB1, HSPH1, ICAM1, ID2, ID3, IDO1, IER2, IER3, IER5, IFI27, IFI35, IFI44L, IFI6, IFIT1, IFITM3, IL10RA, IL1B, IL1R2, IL1RN, IL32, INHBA, INSIG1, ISCU, ISG20, ITM2B, JUN, JUNB, JUND, KCNMA1, KDM6B, KRT1, KRT10, KRT14, KRT16, KRT17, KRT2, KRT5, KRT6A, KRTDAP, LAIR1, LAMTOR1, LAP3, LAPTM4A, LGALS2, LGALS7, LGALS7B, LGALS9, LILRB4, LITAF, LMNA, LRP1, LSM4, LY6D, LY6E, LYVE1, MAFB, MARCO, MGLL, MIF, MMP12, MPEG1, MS4A7, MT-CO1, MT-CO2, MT-CO3, MT-ND1, MT-ND2, MT-ND3, MT1X, MT2A, MTSS1, MX1, NABP1, NAGK, NAMPT, NCF1, NCKAP1L, NDUFA1, NDUFA2, NDUFA3, NDUFB1, NDUFB2, NFE2L2, NFKB1, NFKBIA, NFKBIZ, NICOL1, NR1H3, NR4A1, NR4A2, NR4A3, OAS1, OAS2, OTUD1, PARK7, PDE4B, PDIA3, PDK4, PEPD, PER1, PERP, PET100, PFKP, PHLDA2, PIM1, PLA2G2D, PLAUR, PLD3, PLEC, PLTP, PPDPF, PPP1R15A, PRELID1, PSME1, PSTPIP1, PTGDS, PTGS2, PYCARD, RAB5C, RAD23A, RBKS, REL, RHOA, RHOG, RIN2, RNASET2, RNF19B, RNH1, RPL17, RPL21, RPL37, RPL37A, RPL41, RPLP1, RPS26, RPS29, RUNX1, S100A14, S100A2, S100A7, S100A8, SAMD9L, SAMHD1, SARAF, SAT1, SDC2, SDC3, SELPLG, SEPTIN11, SERPINB4, SERPINB9, SERPINF1, SERPING1, SFN, SGK1, SH3BGRL, SH3BGRL3, SH3BP5, SHISA5, SHTN1, SIGLEC1, SLC2A3, SLC38A2, SLC40A1, SLC7A8, SLIRP, SOCS3, SOD2, SPATS2L, SPI1, SRGN, STARD8, SYK, TALDO1, TCN2, THBD, THEMIS2, TIMD4, TLE5, TLN1, TMIGD3, TMSB4X, TMT1A, TNF, TNFAIP3, TNS1, TSC22D3, TTN, TUBA1B, TUBB, TXN, TXNIP, UBD, UBE2I, UBE2L6, UCP2, UNC93B1, UQCC5, VAMP8, VAT1, VEGFA, VSIG4, WASF2, WTAP, YBX3, YWHAH, ZNF331, ZNF385A

Column: 12943_2021_1419_MOESM10_ESM.xlsx-C15_TC-5-Unnamed_0; 12943_2021_1419_MOESM10_ESM.xlsx-C15_TC-5-Gene
Caption: 6 A, Table 1. T-cell subsets contained generally comparable cell counts in early-stage MF (**9**)  Additional file 10: Table S9
Genes (716): ABHD14B, ABLIM1, ABRACL, ACADVL, ACAP2, ACIN1, ACTB, ACTN4, ADIRF, ADK, AFF4, AHNAK, AHNAK2, AHR, AIP, ALDH2, ALDH3A2, ALOX5AP, ANK3, ANKRD28, ANKRD44, ANP32A, ANXA1, ANXA2, ANXA5, AOPEP, AP1M1, APLP2, APOE, APRT, AQP3, AREG, ARF4, ARF6, ARHGAP4, ARHGAP5, ARHGDIB, ARHGEF12, ARID1B, ARL4A, ARL5B, ARPC1B, ASH1L, ASPH, ATF3, ATF5, ATL3, ATP1A1, ATP1B1, ATP1B3, ATP2A2, ATP2B4, ATP5F1D, ATP5F1E, ATP5ME, B4GALT1, BAG3, BAIAP3, BCL11A, BHLHE40, BIN1, BIN2, BIRC6, BLVRB, BNIP3L, BST2, BTG1, BTG3, C1R, C1S, C6orf62, CA2, CALD1, CALML3, CALML5, CANX, CAPG, CAPN1, CAST, CAV1, CAV2, CAVIN1, CBR1, CCDC47, CCDC85B, CCL2, CCL20, CCL27, CCL4, CCND1, CCND2, CCND3, CCR6, CCR7, CD109, CD151, CD247, CD27, CD28, CD37, CD3D, CD3E, CD3G, CD44, CD46, CD47, CD48, CD5, CD52, CD59, CD63, CD74, CD79A, CD9, CDC42EP1, CDC42EP3, CDC50A, CDH1, CDHR3, CDK6, CDKN1A, CDKN1B, CELF2, CHD2, CIRBP, CISD1, CLCA2, CLDN1, CLIP1, CLPP, CLTB, CLTC, CMPK1, CMTM6, CNBP, COL17A1, COL1A1, COL1A2, COL3A1, COL6A1, COMMD6, CORO1A, CORO1B, COX6A1, COX6C, COX7C, COXFA4, CPM, CRIP1, CRIP2, CSF2, CSNK1A1, CST3, CSTA, CSTB, CTLA4, CTNNA1, CTNND1, CTSW, CXADR, CXCL14, CXCR4, CXCR6, CYB5R1, CYBA, CYP51A1, DAAM1, DAPL1, DAZAP2, DCN, DDOST, DDR1, DDX3Y, DEGS1, DEK, DMKN, DNAJB4, DOK2, DSC2, DSC3, DSG1, DSG3, DSP, DST, DSTN, DUSP10, DUSP2, DYNC1H1, ECHDC2, EEA1, EEF1A1, EEF1G, EEF2, EFNA1, EGLN3, EGR1, EHF, EIF3A, EIF3G, EIF3H, EIF4G2, ELL2, ELOB, EML4, EMP1, EMP2, EMP3, ENSA, EPB41, EPHX2, ETS2, EVI2B, EVL, FABP5, FAM107B, FAT1, FBXW7, FCMR, FGFBP1, FKBP2, FOS, FOSB, FOSL2, FRMD4B, FSCN1, FUS, FXYD3, FXYD5, FYB1, FYN, GADD45GIP1, GAPDH, GATA3, GIMAP4, GIMAP7, GIT2, GJA1, GJB2, GLCCI1, GLS, GLUD1, GLUL, GMFG, GNAS, GNG12, GNLY, GOLGA2, GPNMB, GPR155, GPR183, GPSM3, GPX4, GRN, GSN, GSTK1, GSTP1, GTF2B, GTSF1, GUK1, GYPC, GZMB, GZMM, H2AZ2, H4C3, HACD2, HCLS1, HDLBP, HECTD1, HILPDA, HLA-A, HLA-B, HLA-C, HLA-DPB1, HLA-DRA, HLA-DRB1, HLA-F, HMGN1, HNRNPA1, HNRNPH1, HNRNPU, HOPX, HPGD, HSP90B1, HSPA1A, HSPA1B, HSPA5, HSPA8, HSPB1, HSPH1, HUWE1, ICAM3, ICOS, ID1, IER3, IFI27, IFITM1, IFITM3, IFNGR1, IGFBP7, IGFL2, IKZF2, IL13, IL16, IL18, IL27RA, IL2RG, IL6ST, INTS6, IQGAP1, IRF1, IRF6, ISG15, ISG20, ITGA2, ITGA6, ITGAV, ITGB1, ITGB2, ITGB4, ITM2B, ITPR1, ITPR2, IVNS1ABP, JAG1, JAK1, JAML, JMJD1C, JUN, JUNB, JUND, JUP, KDM5B, KDSR, KIAA1217, KIR2DL1, KIR2DL3, KIR3DL1, KIR3DL2, KLF10, KLF13, KLF4, KLF5, KLF6, KLHL42, KRT1, KRT10, KRT14, KRT15, KRT16, KRT17, KRT2, KRT5, KRT6A, KRT6B, KRT6C, KRTDAP, KTN1, KXD1, LAMB3, LAMP1, LAMP2, LAPTM4A, LAPTM5, LAT, LBH, LCK, LDAF1, LDHB, LDLR, LEF1, LGALS1, LGALS3, LGALS7, LGALS7B, LIMA1, LIMD2, LIMS1, LMNA, LPAR6, LPP, LRRFIP1, LRRFIP2, LRRN3, LTB, LTF, LY6D, LY6E, LYPD3, MACF1, MAF, MAL, MAP3K2, MAP3K8, MAP4, MARCKS, MAST4, MAT2B, MCL1, MDH2, MEF2A, METTL8, MGMT, MGST3, MIDN, MOXD1, MPZL2, MRPL41, MT-ND3, MT-ND4L, MT1X, MTSS1, MYADM, N4BP2L2, NAA50, NACA, NAMPT, NBAS, NCOA7, NCOR1, NCOR2, NDFIP2, NDRG1, NDUFA3, NELL2, NFAT5, NFE2L2, NFIB, NFIC, NFKBIA, NFKBIZ, NINJ1, NINJ2, NKG7, NPC2, NPEPPS, NPM1, NR4A1, NR4A2, NTRK2, NUPR1, OAT, P2RY10, P4HB, PABPC1, PABPN1, PALLD, PAPOLA, PASK, PCBP1, PDCD4, PDIA3, PDIA6, PDLIM1, PDLIM5, PERP, PHGDH, PHLDA1, PHLDA2, PHTF2, PIK3IP1, PIM2, PKP1, PLAAT4, PLAUR, PLEC, PLEK, PLP2, PLS3, POLR2E, POSTN, PPFIBP1, PPIA, PPP1CB, PPP1R2, PPP3CA, PPP4R3A, PRF1, PRKACB, PRKAR1A, PRKCH, PRNP, PSAP, PSMA4, PSMB10, PTBP3, PTDSS1, PTHLH, PTPN13, PTPN7, PTPRC, PTPRCAP, PYHIN1, RAB10, RAB13, RAB18, RAC1, RAC2, RACK1, RALGAPA1, RASGEF1B, RBBP6, RBM17, RBMS1, RBPJ, RCSD1, REL, RGCC, RHBDD2, RHOB, RHOH, RIOK3, RNASET2, RND3, RNF19A, RNPS1, RPL10A, RPL13, RPL13A, RPL14, RPL15, RPL22, RPL22L1, RPL23A, RPL24, RPL26, RPL27, RPL27A, RPL29, RPL30, RPL31, RPL32, RPL34, RPL35A, RPL36, RPL37, RPL37A, RPL38, RPL39, RPL4, RPL41, RPL5, RPL6, RPL7, RPL8, RPLP0, RPLP2, RPS14, RPS15, RPS15A, RPS16, RPS18, RPS2, RPS20, RPS21, RPS23, RPS24, RPS25, RPS26, RPS27, RPS28, RPS29, RPS4X, RPS4Y1, RPS6, RPS6KA5, RPS7, RPS9, RRBP1, RTKN2, RTN3, RTN4, S100A10, S100A11, S100A13, S100A14, S100A16, S100A2, S100A6, S100A7, S100A8, S100A9, SARAF, SCML4, SCPEP1, SDC1, SDC4, SEC11C, SELENOI, SELENOM, SELENOP, SELENOS, SELENOW, SELL, SELPLG, SEPTIN1, SEPTIN10, SEPTIN11, SEPTIN6, SERPINB3, SERPINB4, SERPINB5, SERPINH1, SFN, SHMT2, SIRPG, SIT1, SKAP1, SLAMF6, SLC25A6, SLC2A1, SLC2A3, SLC38A2, SLC39A6, SLC5A3, SLFN5, SMAD5, SMG1, SOCS3, SOD1, SOD2, SPAG9, SPARC, SPARCL1, SPEN, SPINT2, SPNS1, SPOCK2, SPPL2A, SPTSSA, SQLE, SRGN, SRRM2, SRRT, SRSF4, ST7, STARD3NL, STOM, SVIL, SYNE2, SYNGR2, SYTL3, TACSTD2, TAGLN, TAOK1, TASL, TC2N, TCF4, TCF7, TFAP2A, TIAM1, TIGIT, TIMP1, TM4SF1, TM9SF3, TMC8, TMED10, TMEM243, TMEM45A, TMEM59, TMEM87B, TMOD3, TMSB10, TMSB4X, TNFRSF12A, TNFRSF19, TNFRSF1A, TNFRSF4, TNFSF10, TNFSF8, TNIK, TNKS2, TOB1, TOX, TP63, TPM1, TPM4, TPR, TPT1, TRA2B, TRAF3IP3, TRAT1, TRIM29, TRIP12, TSC22D1, TSC22D3, TSPO, TUBA1B, TUBB2A, TXN, TXNDC17, TYMP, TYROBP, UAP1, UBA6, UBC, UBE2I, UCP2, UQCRC2, VCL, VIM, VMP1, VPS26A, WAC, WDFY2, XBP1, XCL1, XPO1, YBX3, YWHAQ, ZFAND5, ZFP36L2, ZMPSTE24, ZNF331, ZNG1A, ZNG1E, ZYX

Column: 12943_2021_1419_MOESM10_ESM.xlsx-C16_TC-6-Unnamed_0; 12943_2021_1419_MOESM10_ESM.xlsx-C16_TC-6-Gene
Caption: 6 A, Table 1. T-cell subsets contained generally comparable cell counts in early-stage MF (**9**)  Additional file 10: Table S9
Genes (142): ACAP2, AQP3, ARHGDIB, ATP5F1D, CALR, CAST, CCDC85B, CCL4L2, CCNH, CCR7, CD27, CD37, CD3E, CD47, CD52, CD74, CD8A, CNBP, CORO1B, COTL1, CRIP1, CST3, CXCL14, CXCR4, DAZAP2, DMKN, DSP, DSTN, DUSP1, DUSP2, EEF1A1, EEF1G, EIF3H, EVL, EWSR1, FABP5, FOS, FTH1, FUS, FYB1, GIMAP4, GNB2, GNLY, GSTP1, GUK1, GZMK, HLA-B, HLA-DPA1, HLA-DQA1, HLA-DQB1, HMGN1, HNRNPA1, HSPA8, HSPB1, IFI27, IFITM3, ITM2B, JAK1, KRAS, KRT1, KRT10, KRT14, KRT16, KRT17, KRT5, KRT6A, KRTDAP, KTN1, LAPTM5, LAT, LDHB, LGALS1, LGALS3, LGALS7, LGALS7B, LIMD2, LMNA, LPXN, LY6D, MGST3, MIF, MT-CO2, MT-ND2, MT-ND4L, NFKBIA, NFKBIZ, NKG7, PABPC1, PASK, PCBP1, PERP, PFN1, PIM2, PPDPF, PPM1G, PRELID1, PTPRCAP, RAC1, RAC2, RGCC, RPL10A, RPL13A, RPL15, RPL23A, RPL3, RPL37, RPL4, RPL5, RPL6, RPS18, RPS26, RPS27, RPS29, RPS4Y1, RPS6, RSRP1, S100A10, S100A11, S100A14, S100A2, S100A4, S100A6, S100A7, S100A8, S100A9, SARAF, SERPINB4, SFN, SIRPG, SIT1, SLC2A3, SNX3, SOD1, TIMP1, TPM4, TRAF3IP3, TXN, TYROBP, UBC, XCL1, ZFP36L2, ZYX
